Source: Rummagene, which extracts columns of genes from supplementary tables. Genes are given as human symbols even where the study used another organism, and not in the table's order.

Genes (18): FAU, PSMD1, RPS13, RPS15, RPS16, RPS17, RPS18, RPS19, RPS20, RPS21, RPS23, RPS24, RPS25, RPS26, RPS27, RPS28, RPS29, RPS5
Column: 41598_2025_Article_15140.nxml-Table_2-Run

Paper: PMC12358607
